Gene lists read by software from the paper's tables and supplementary files (Rummagene). Names were converted to human gene symbols, whatever the organism studied; row order is not kept.

Genes (10): PIM1, TERT, CDK5, ESR2, CA9, CDK5R1, CA7, RET, ESR1, STAT3
Column: JO2020-1723791.nxml--Name
Caption: String database screening. The topological parameter analysis of these BEL-related targets is shown in **Table 3**  List of bellidifolin- (BEL-) related targets and respective topological parameter analysisCDK5CDK5R1PTGS2 (COX-2)STAT3ESR1TERTPIM1ESR2RETCA7CA9

Paper: PMC7703469
